Paper: PMC10261190 (part 3 of 3)
Source: Rummagene, which extracts columns of genes from supplementary tables. Genes are given as human symbols even where the study used another organism, and not in the table's order.

Column: 401_2023_2583_MOESM2_ESM.xlsx-TableS5-Unnamed_7
Caption: Supplementary file 2 (XLSX 1118 kb)
Genes (46): ADAR, AIMP1, ANKRD17, AP1M1, ASPM, DDX21, DLG2, EIF3E, EXOC6, FIBP, FRY, G3BP2, GABRA4, HAX1, HNRNPA0, HNRNPA1, HNRNPC, HSPBP1, IGF2BP1, ILF2, KHDRBS1, MRPL19, MYCBP2, NOC2L, NUFIP2, OTUD4, PGAM5, PLOD2, PRKAB2, PRMT8, QKI, RALGAPA1, RALYL, RDH14, RNF41, RPF2, SLC25A42, SLC25A46, STUB1, TBL3, THRAP3, TNRC6B, TRAM1, UPF1, VPS39, ZWINT

Column: 401_2023_2583_MOESM2_ESM.xlsx-TableS5-Unnamed_9
Caption: Supplementary file 2 (XLSX 1118 kb)
Genes (216): ABCF1, ADAR, ADD1, AKAP9, ANG, ANKHD1, ANXA11, ASCC1, ATXN2, ATXN2L, BCCIP, BOLL, CASC3, CCAR1, CCHCR1, CDV3, CEP192, CIRBP, CNOT1, CNOT10, CNOT12, CNOT2, CNOT3, CNOT4, CNOT6, CPEB4, CSDE1, CSNK1D, DAZAP2, DCP1A, DCP1B, DDX17, DDX50, DHX36, DIS3L, DNAJB1, DUSP12, DYRK3, DZIP1, DZIP3, EDC3, EIF2AK2, EIF3A, EIF3B, EIF3D, EIF3E, EIF3H, EIF4B, EIF4G1, EIF4G2, EIF4G3, EIF5A, EWSR1, FBL, FNDC3B, FUS, FXR1, FXR2, G3BP2, GEMIN5, GIGYF2, GPBP1L1, GRSF1, HDLBP, HNRNPA1, HNRNPA2B1, HNRNPAB, HNRNPD, HNRNPF, HNRNPH1, HNRNPK, HNRNPL, HNRNPM, HNRNPU, HNRNPUL1, HSPB1, HSPBP1, HSPD1, IGF2BP1, IGF2BP3, ILF2, ILF3, IPO7, IPO8, IPPK, KARS1, KHDRBS1, KPNA2, KPNA3, KPNB1, LARP1B, LARP4, LSM1, LSM12, LSM14A, LSM14B, LSM3, LSM5, LSM6, LSM7, LUZP1, MAPT, MATR3, MBNL1, MBNL2, METAP2, MEX3A, MEX3B, MEX3C, MOV10, MRPS5, MSI2, MTOR, MYO5A, N4BP2, NCOA3, NOLC1, NPM1, NRG2, NUDT21, NUFIP2, NUP98, OBI1, OGG1, OTUD4, PABPC1, PABPC4, PAN2, PARK7, PARP14, PATL1, PAX1, PCBP1, PDCD6, PFN1, PKP3, PNPT1, POM121, PPP1R8, PRKRA, PRMT1, PSPC1, PTBP1, PUM1, QKI, R3HDM1, RBM14, RBM15, RBM25, RBMS1, RBMS2, RCC2, RECQL, RIGI, RNASET2, RNF214, RPL6, RPL7, RPS10, RPS19, RPS3A, RPS6KB2, RPTOR, SAMD4B, SEC24B, SEC24D, SF1, SFPQ, SLBP, SMAP2, SMG6, SMG7, SND1, SNRNP200, SOD1, SPATS2, SRP14, SRP68, SRP9, STAU2, STRAP, SYNCRIP, TDRD3, TIAL1, TNKS, TNPO1, TNPO2, TNRC6A, TNRC6B, TNRC6C, TRAPPC1, TRAPPC5, TRDMT1, TSC2, TSLIG3A, TXN, UBAP2L, UPF1, UPF2, USP16, UTP18, VCP, WDR62, XRN1, XRN2, YBX1, YLPM1, YTHDF2, YTHDF3, YWHAG, ZC3H11A, ZC3H7B, ZC3HAV1, ZFP36, ZFP36L1, ZNF598

Column: 401_2023_2583_MOESM2_ESM.xlsx-TableS5-Unnamed_11
Caption: Supplementary file 2 (XLSX 1118 kb)
Genes (135): ADAM22, ADAR, AFG2A, AIMP1, AIP, AKAP1, AKAP8L, AP1B1, AP1M1, ASCC1, ASPH, ASPM, ATXN2, ATXN2L, CHSY1, CNOT1, CPEB3, CPEB4, CSDE1, CTU1, DDX17, DDX20, DHX36, DNAJB1, DNAJB4, DNAJB5, DYRK2, EIF3E, EIF3H, EIF4G1, EIF4G2, ELP2, ERC1, EWSR1, EXOC6, FAM91A1, FBXO11, FUS, FXR1, FXR2, G3BP2, GABRA1, GABRA4, GABRB1, GABRB2, GABRB3, GCDH, HDAC11, HM13, HNRNPA1, HNRNPA2B1, HNRNPD, HNRNPF, HNRNPH1, HNRNPM, HNRNPU, HNRNPUL1, HSPBP1, IGF2BP1, IGF2BP3, ILF2, ILF3, INTS7, INTS9, KARS1, KHDRBS1, KIF3B, LENG8, MATR3, MIB2, MOV10, MRPL1, MRPL19, MRPL4, MRPL44, MSI2, MYCBP2, MYEF2, NCOA5, NDUFA9, NOC2L, NUFIP2, OTUD4, PABPC1, PACS2, PCBP3, PDK1, PGAM5, PISD, PLD1, PLOD1, PLOD2, POLR2C, PRMT8, PURG, PWP2, QKI, RALGAPA1, RBBP4, RBM14, RBM4B, RCOR1, RNF41, RPL15, SAMD4B, SART3, SAV1, SERAC1, SFPQ, SLC25A33, SLC25A42, SLC25A46, SND1, STRAP, SUCLG2, SYNCRIP, TARS3, TBL3, THRAP3, TNRC6A, TNRC6B, TRA2A, TRAM1, TSLIG3A, UBAC2, UCK2, UNKL, UPF1, VPS39, XRN1, XYLT2, YBX1, YTHDF2, YTHDF3, ZC3H11A
